Paper: PMC8130406 (part 2 of 2)
Gene lists read by software from the paper's tables and supplementary files (Rummagene). Names were converted to human gene symbols, whatever the organism studied; row order is not kept.

Column: 12943_2021_1369_MOESM3_ESM.xlsx-Sheet1-gene_id
Caption: in BCa, we performed RNA-seq to assay the transcriptomes of overexpressed KDM6A and KDM6A-knockdown T**2**  Additional file 3
Genes (1738): RIC1, FOXN3, WWC3, MFF, MCCC2, PLA2R1, LONRF3, PRELID1, TMTC1, AGAP2, DENND2A, SLC10A5, MBD4, SERPINE2, TYW1B, GINS4, TRAPPC6A, SCAF4, RHOT2, DDX50, MAP3K3, KIF27, PI4KB, ABCB4, TC2N, KCTD15, PPIP5K1, REEP4, SS18L1, NRM, PEX11B, SMC4, SEMA5A, ASAP2, TGM2, TRIM2, MAP3K6, ENDOV, NGF, HNRNPL, BOP1, REPS2, ASRGL1, FAM3C, ZNF148, RPL26, METTL8, MDC1, CENPK, TAPBPL, DMRTA1, RASL11A, STARD3NL, HMGB3, PFKFB3, FBXO2, CLDN23, GLIPR1, ZNF197, PVR, ZNF200, STK26, FABP5, COL6A1, TLE3, KDM2B, XPNPEP1, MLLT11, CLCN3, MYO1B, BANP, SSBP2, TM9SF4, KCNK3, SMIM1, SPHK2, PPM1M, HMGCL, RCC1L, CTNNA1, TANC2, C2CD2, DKK3, TNIP3, CA2, LIN54, RALGPS2, CD164, ARSD, ZNF138, ARHGDIB, ACBD5, CIB2, AHNAK2, MCFD2, FAM110A, TYK2, ATP6V1A, DDX5, REST, EYA2, PCMTD2, CAMK2G, HROB, THOC5, TAF2, ARPC1B, EXOSC2, PDLIM1, CAV2, DAP3, NMRAL1, PTDSS1, SPG21, ARRB2, GTF2IRD1, BTG2, FADS2, QPRT, SDR42E1, ABCB9, DDX21, WDR77, MAGEA2, DEPDC1B, LYPD3, C11orf68, CASTOR2, RPL17, LZTR1, SEMA3E, FADS1, OSBPL1A, NOL10, ZEB1, OVGP1, RPS6KA6, CNN3, MRPL55, PTPA, TFG, QKI, EHBP1L1, ZNF211, S100A4, NFE2L1, ITGAV, CUX1, SMUG1, SESN3, PRMT1, EMP2, H4C11, STOML2, MRPL52, CLOCK, RNF220, PRPF40B, RCAN3, DIAPH2, PRPSAP2, ZKSCAN3, PIK3R1, TSPAN1, ZNF676, APOL6, HACL1, ASCC1, SLC25A3, REEP2, GPI, TRIM56, ABCD1, BCL7B, LAMB3, DNAJC21, SDC3, FNIP1, CPS1, PPM1J, ABLIM1, ZNF746, KRT81, CAV1, AKT2, CYP2J2, PRXL2C, ANAPC11, MAPK8IP2, LAMA3, MCAM, BROX, RUBCN, PTN, FSCN1, MPDZ, RABGAP1L, APOL1, EFNA1, STAT6, AQP11, CFAP20DC, NAGS, PGM2, ZSCAN31, UTP15, SH3TC1, CD58, TMOD1, HERC4, AKIP1, PC, PRXL2A, PLK2, CIRBP, CCT8, LRP1, ADORA1, SCPEP1, CD40, KIF3C, VMAC, ARFRP1, CEP15, WDSUB1, BIN3, TXNDC5, IRAK1, PAFAH1B3, TJP2, FMNL1, AHNAK, IL1RAPL1, DAG1, CHEK1, PIR, SLFN5, APPL2, CAVIN3, EXTL3, CTNND1, ATP2B4, GPS2, POMK, CD46, EXOC4, ANKRD29, LIMK1, FBF1, PARK7, MTF2, TINAGL1, RPP30, CERS5, TSFM, ORAI2, NIF3L1, HNRNPM, IARS1, HYI, HNRNPA1, SEL1L3, TSPAN4, ZMYM5, SH2B2, FLT3LG, SEC16A, ZC3H6, IPO11, ZNF397, CNPPD1, ABCC9, ZC3HC1, SLCO4A1, CRELD1, PDIA6, TRMT2A, MTSS1, ANXA2, CXCL1, OXNAD1, PLAC1, BCL2L13, MAP3K8, TPRA1, DHX30, SAPCD1, SERGEF, MAVS, SECTM1, SRP9, BZW1, DOK4, TOMM40, NDUFAF2, GBP2, GSTK1, PLCB3, CDH2, CDK14, PRNP, DSC3, ALCAM, GPR153, PTK2, AP1G2, EPHX1, TMEM237, FAM156A, SLC41A3, IFITM2, PTGER2, MIER3, GPRC5A, ZNF711, DLK2, WASHC2C, MOCS1, PTBP1, C1GALT1, SLC39A13, LTBR, MPZL3, USP25, MTHFSD, RPS6KA3, LENG9, POF1B, ARID4B, UBAP2, PRKD1, IL13RA2, JPH1, GCDH, SALL4, RHBDD2, ZNF480, VAMP5, CEP63, TRIM16, TNIP1, LOXL4, EEF1A1, FAM222B, RCC1, BBS9, PLCB4, HSPA1L, SEMA7A, PSG4, RPS6KA2, HGD, BTN3A3, MXD3, MANBA, NRG1, CAPG, ZNF716, MAP7D3, HNRNPC, CCDC7, ZNF189, MAPKAP1, PPP1R35, MACROH2A2, RDX, TRAPPC14, S1PR3, SF1, TNRC6C, COL8A1, RORA, HP1BP3, CYBA, PTPRH, MRC2, IDH3G, HBP1, ASB9, TRIML2, CD274, ZNF35, CCDC80, MME, MEGF6, NIT1, RPL37A, GRAMD1C, AKT1, COL7A1, ZNG1A, PCDHB10, ZNF100, EGFR, RGPD8, RBMX, DDX60, GRPR, PITPNB, EPS8L2, HINFP, RBP4, BZW2, RMI2, MELTF, KCND2, CMTM3, TMEM64, RHBDL2, IGFBP7, TTC7A, S100A10, PTP4A2, PRKAG1, MBD2, SERF1A, ELOB, TMEM164, GSDME, ZNF618, WDR6, BMPER, NEURL2, EIF3D, ARNT, ANAPC15, IFIT2, KCNK1, SYBU, SLC25A32, ELF3, PALM3, LMO2, POR, FGD6, NLRP1, MCRS1, MT2A, ERMARD, NUDT1, VAT1, EHBP1, ALDOA, F8A3, NUP50, CARHSP1, TMEM177, NT5E, JPT2, GSKIP, MUTYH, IL15, SNX14, TMA16, NSF, BABAM2, B3GNT9, DIABLO, NT5C3A, DCTN1, ERC1, ELAC2, NPR1, KNSTRN, RAB13, HARS2, DTNB, EPS8, ARL4C, POGLUT3, FKBP2, STARD10, ABCB8, OS9, CYREN, CCDC82, ZNF660, HBG2, METTL13, CYB561D2, JAZF1, COA4, TSPAN13, CTSS, TWF1, SEPTIN9, H4C12, CDC16, RAD23B, EVC, UBIAD1, APOO, CREBRF, FURIN, MCC, ARHGAP22, ANKRD1, FILIP1L, SHISA2, PRKCSH, TLCD5, ZNF544, PLCE1, CNOT2, SLC16A1, KCTD1, TMEM9, APOBEC3D, CXCL5, CTNNB1, ST20-MTHFS, TJP1, MMRN2, BACE2, UBA5, PCDHB16, FAIM, UCHL3, C14orf93, ZNF772, HIPK2, SDC1, POLDIP3, ABLIM3, SPSB3, FAAP100, MCU, AK5, CNTNAP1, ARHGAP29, NTAN1, MYO1C, DGKA, ZNF181, GALNT7, CHRDL1, EEF2KMT, ASPNAT, DIAPH1, VMP1, CTRL, ARID5B, CTTN, ZNF433, FGF1, PLEKHG3, R3HDM2, SPG7, CLDN1, OSGEPL1, C1S, CD163L1, RAB27B, LDAF1, RNF144B, ABCE1, HSD17B4, TMEM201, SUB1, STK40, RETREG1, SLC1A1, SCARA3, SYNC, OR51B2, RHEX, IST1, VCAN, DGLUCY, AP1S1, ZC3H12A, DTNA, CEP128, ANXA8, ARFGAP2, LYPLA1, PTPN2, SLC10A7, RP1, PIK3AP1, AREL1, CTDSP2, HNF1B, EHMT2, KREMEN2, TRMU, FAM167A, DEF8, AIRIM, TNFAIP2, CAPN15, CNOT12, RBM42, DDX60L, IRAK3, KDM4C, RMND1, ALDH3B1, DZIP1, MIEF2, ACTA2, SMIM14, CDKL5, CYBRD1, STIM2, ZNF613, NOL6, ZFTRAF1, KDM2A, BCAS3, SUMO3, ZNF107, CPNE2, ZNF346, ARHGEF37, EIF3C, SGCE, UPRT, PIGT, RNF170, TRADD, TNRC6B, ATP7A, PDE5A, METTL15, UCN2, PHYH, MPRIP, YPEL3, GPRASP3, USP32, NEDD4L, TRAF3IP2, NIPSNAP3B, NFATC4, CCN1, GPRASP1, POP1, TMF1, ZSCAN26, VBP1, UBL7, UBA7, UBE2H, XIAP, SEPTIN6, STOML1, SLC25A17, MESD, OSBPL7, TLCD1, ZNF385B, ZNF23, RPL3, TNFRSF6B, PTER, CLDND1, RAI14, CSAD, ZNF641, ASTN2, SMARCE1, H2AB3, LMNA, AKR1C1, CSPG4, EREG, DYNC2H1, SELENOF, PIDD1, KTN1, LIMD2, RBM4, RABL2B, KLHL13, OR51B4, PDE2A, MSMO1, PIK3CD, NAGA, POLR1C, KRCC1, DENND5A, ZNF384, ATP8B1, ITGB8, PAQR4, GIGYF1, MATR3, SIRPB1, OR51B5, GPC1, GNPDA2, KPNA2, P2RY2, CEP19, ZNF836, XBP1, SH3RF2, SUMO1, ASIC1, KANSL1L, TRAPPC11, POLR1G, SGK1, URI1, COX17, GSAP, SNN, C1RL, APEX1, SQOR, ACOT4, C1QTNF1, TMEM40, RELL2, FTH1, CNTRL, TPX2, TRAPPC5, APCDD1L, MLEC, PCDHB12, PPIP5K2, TRIQK, SRPX, PLEKHF1, SCD, SLC8A1, KCNMB4, ZFP90, RORB, GLT8D2, LRMDA, TMEM25, PLCD1, HDLBP, CNOT3, NYAP1, GHDC, MIER1, TRIM26, IL7, IFIT3, TARBP2, PTK6, TUBGCP5, POU6F1, ROM1, F11R, LAMC2, NAT9, CDC42EP5, FOXM1, SBF2, SLC11A2, LRP11, CPSF2, BSDC1, CXCL8, ZNG1C, ZNF121, COQ10A, PDCD10, TEX30, SLC15A3, TCF4, GOLGA3, CYP26B1, ETNK1, PTBP3, AP3S1, SLC35E2B, ZNF846, MAML3, GCLC, DIAPH3, MAPK11, MAPK8IP3, RPS16, TFPI, ENO2, ORAI3, BLTP1, GALNT14, CTDNEP1, SLC2A8, CPED1, LRP3, CCDC106, AGBL5, ZNF586, SLC20A2, CLCN7, RAB34, PRAG1, ST6GALNAC6, MAX, PYGO1, COL12A1, EPHA4, SRRM2, HIP1, HBS1L, MOCOS, ZFYVE1, SQSTM1, CDK5RAP3, DENND3, OMA1, TCP11L2, MAD1L1, ETV4, PLEKHG2, FOCAD, TNFSF10, PEPD, CT45A5, SH3RF3, BTC, MPND, SPNS2, SAMD9, BORA, PFDN5, FXR1, AMZ2, IFT140, MTMR9, MVP, SLC35A3, FLRT2, DDB2, TRIM33, BTBD3, IMPDH2, ID3, CDK11A, WRNIP1, RAB42, TSC22D1, MOB3B, CPEB2, LAMA4, CCDC57, PCDHGA1, SMAD3, MGLL, CDK16, GIT1, IFI27, TMUB2, EVA1A, XRCC6, SEC22C, CCDC85B, GIMAP2, SFT2D3, RUFY2, H4C9, LOX, HCFC1R1, GRB10, SAMD4B, GLIPR2, NUB1, TNC, CNPY4, RAB27A, USP39, GTPBP3, ZFYVE27, CTCF, TATDN3, GALK1, TEX10, MPI, BAZ1A, CD320, PUDP, PLS1, MBP, ANXA7, CHN1, ODC1, PKM, MXRA7, OPTN, EIF3CL, PABPC4, VAC14, POLL, MYC, ASAH1, KAT5, CTSO, ASAP3, BCL2L11, FAM234A, HPS4, SLC39A1, INTS8, S100A16, CD302, FAM53B, PLSCR3, MTRF1L, SEPTIN11, GNG4, SACK1B, ZNRF3, ZNF461, FGFBP1, TRA2A, PIP5KL1, TMEM120A, PDGFD, PPIE, SEMA4B, PSMA4, TNFRSF14, SIRPD, RBL2, RANBP3, AFG2B, ANKS3, MMP1, CTSH, MAGEA1, CLN8, ARMC10, OCIAD1, TBC1D9B, THOC7, SEMA3C, MYO9B, ZNF32, PMS1, IFT56, ARHGAP12, SH3PXD2B, SNCG, ENSA, ARHGEF28, MSLN, EPM2A, REPIN1, CEP85L, GIPC1, CFL1, AK4, FGGY, ADAMTS12, HNRNPUL1, CLMP, MMP11, PCOLCE2, MET, ANKRD50, FANCG, VPS33A, APBB1, IRF7, TMEM265, AGPAT5, SLC35H1, TYW3, LMLN, HNRNPH1, DSN1, LARS2, S100A2, PSAP, UBXN8, DDX19B, EIF3H, CLIP4, FER, TIMP2, ROGDI, RAD51C, RTN1, MTHFD2L, GOLGA6L10, GAB1, SYNM, MYADM, FAAP24, FNDC11, MED12, ELP3, MYO1D, P3H2, YY1AP1, CAPN2, DDAH1, IGFBP6, PLOD2, TMBIM6, ATAD2B, ZDHHC23, PDLIM5, METRNL, AHCYL1, BAIAP2, CCDC24, HAGHL, MRPS12, GNAL, PCDHGB6, DHRS3, DDX39A, PARD6G, PMPCA, GSN, SLC5A6, UBA52, AKR1C3, CAPN1, RPGRIP1L, AP4M1, GPRC5B, SEPHS1, SHANK2, EVPL, SH3YL1, HCAR1, ATN1, ZNF585B, PLEKHB2, CLDN11, PHEX, MRPL4, FKRP, SLC4A1AP, HOXA13, KLHL5, PARP3, RACGAP1, ERGIC2, SNRK, FECH, BAIAP2L1, CCNB1IP1, SINHCAF, SLC39A14, C1R, PSMB9, SLC9A6, TMEM35B, NAP1L3, ZNF550, DAW1, CAST, PTPN6, TDRKH, ENOPH1, TRABD, PFKM, TAF6, CTHRC1, TSPAN14, MAK16, MZT1, DENND6B, NAAA, ZNF195, TRAPPC2L, STX18, ITPKA, RNF167, CALHM5, OR51I1, ZNF365, SSR2, ANXA11, RAI1, BIRC2, C18orf32, CDC42SE1, C3, DHX58, PIGV, BICC1, THRB, LAMB1, SPATA25, CDK2AP1, FKBP9, FBH1, NIBAN1, METTL27, SLC9B2, PJA1, SNX29, GNG2, TYSND1, OTUD5, EFEMP2, ZNF691, PSMC3, RPL23A, MOXD1, SUCLA2, SNX8, MTA3, SORBS1, XDH, WDR54, MACF1, SHC3, MICAL2, IL31RA, ABCG2, RAB30, CYP2U1, SNX2, CAP1, AP1AR, COMMD6, TMEM139, PTGES, TXNRD1, EIF4E, TMEM178B, SLC38A2, NCBP2, ATP2A2, TNS3, RAB26, SOCS2, PHF19, MRPS16, MDK, PNPLA6, LAYN, KLF8, P4HA2, TRIM6, ADGRG1, PRKAR2A, TINF2, TGIF1, WDR25, RHOQ, F2R, VPS37D, THSD1, PTPN13, STX1B, JUP, PRSS3, RPS3A, RASSF10, SEC23B, VOPP1, IRGQ, HDAC9, BMP2, RUFY3, AKAP19, MRAS, MICALL1, PPOX, KYAT3, FDPS, NBPF26, PLEKHG5, ZMYM1, TANGO2, ITGB1, P2RY6, KAT14, KHDRBS3, ZDHHC24, NECTIN1, EIF3L, ZFAND6, NKAPD1, PAQR8, DST, SMAP1, BTRC, C6orf132, MYO9A, KBTBD8, ADRM1, LIG4, GADD45B, ZNF778, SEPTIN5, IFT80, STYXL1, SERPINB5, NAV1, FKBP11, POU2F2, HSD3B7, CD59, SYNPO, AFTPH, GNL3, FBXO36, ABCC3, MLF2, STAU1, PCGF2, BRCA1, PAX8, ACYP2, SLC71A2, ANKS6, SNX10, IFFO2, DDR1, SMN1, SF3B1, AGPAT1, ITM2C, SERPINH1, SCRIB, DRAP1, FCGRT, MFGE8, ARHGEF40, S1PR5, HACD3, TLE4, EEF1A2, TDP1, PICALM, MARVELD1, RPLP0, HNRNPDL, IGFN1, NEDD1, C1orf21, LIN7C, TRIM22, PPL, STARD3, NRP2, PCBP2, KCTD11, NXT2, TBC1D31, NMRK1, NEURL1, UROS, DZANK1, NME1-NME2, LITAF, KLHL24, OLFML2A, NTNG1, FAM3A, GLG1, BLZF1, LRRC75B, MRPS27, ACTG1, NOSIP, DCAF4L1, UPF1, DNAJC22, ANTKMT, PLEKHA1, DRAM2, GTF2IRD2B, SYTL2, C6orf136, MLLT10, FHOD3, HIVEP1, PEX7, PLXNB2, MBNL1, APBB2, ARHGAP45, ADSL, CYRIB, GOLIM4, RHOF, THBS3, LRPPRC, MAP4K4, HTR7, MDH2, SLK, DDAH2, SMARCA2, CASP8, DOCK2, ERBB3, CD82, PTPN1, COPS7B, IFI35, DPP3, KRTAP2-3, ZNF185, ZNF627, HYOU1, SH3BP2, CCDC18, ZBTB18, PLAU, BTN3A1, SLTM, HAUS4, TOR1AIP1, SUSD5, TOP6BL, RNF207, DIXDC1, SSBP1, CFB, SEPTIN8, EDN1, RBP7, CBS, PLEKHA6, MTAP, EP400, GLB1, DNM1, DSG2, AKT3, ZNF821, BKGD, BIN1, NME3, SLC16A9, SEMA6C, RUSC1, OXLD1, CBX6, PSPC1, NDRG3, NHSL3, RTN2, LARP7, IL33, ARMC6, ADGRL2, STAG1, GRAMD2B, USP19, GATAD2A, LRRC20, TCEA3, HMOX2, SPIN2B, CEBPA, LSM7, GTF2I, ACTB, ARHGAP11A, RTN3, H1-1, SPAG16, PAN2, TMEM44, ATP13A2, ZBED1, NIPSNAP1, RAB15, TLCD2, SLC8B1, GIGYF2, SUGP2, MAGED2, SLC24A1, KCND1, SERPINB7, RAB29, NEO1, CTBP2, STK36, ETNK2, PPP3CC, HRH1, H6PD, ATP9A, TMC6, NME6, SLCO3A1, ARHGAP21, MGST1, RAP1B, ANKRD12, TPCN1, GNB1, AMIGO2, POLR2B, CRIM1, BCAR3, EXOSC5, USP53, XPO7, ACIN1, AEN, CCL20, PTPRM, LYSMD3, CLSTN3, ANKS1B, HSP90AA1, ZNF638, SNX24, PHLDB1, NAV2, E2F8, HTATSF1, DNAJC14, RNF6, TBL1X, PELI3, EFTUD2, PIGO, RAPGEF2, CLSTN1, NIPAL3, MIF4GD, SDC2, FARSA, ZNF45, ANXA3, ELL3, TBC1D15, RIF1, HBE1, XRCC5, ELP5, ZSCAN30, ECI1, ITGB1BP1, MAEA, USP3, FOSL1, GPANK1, PHF20L1, DCAF13, GNG11, TRNP1, METRN, AMDHD2, ICAM1, IL1B, NRIP3, TNIK, LTBP3, CDKN1C, PSMD1, ELOVL7, PTTG1IP, PIP4P2, SCMH1, ERI3, CENPP, RCCD1, VPS72, FEZ2, SATB1, CDIP1, SNAPC3, FAR2, ZNF559, PGD, ATP11C, BCAP31, ASPHD1, ZBED6, COCH, PARD3, JDP2, SYVN1, PAOX, COPZ1, WNK1, SLC35D4, SIPA1, DTX2, HELQ, LLGL2, DYRK3, PNPLA3, SLC25A1, NR2C2, EML3, AKR1B1, EIF4G2, DUSP10, KLF7, SNX25, SNRPD2, FANCI, NFAT5, CDC42SE2, BAMBI, MATCAP1, SH3GLB1, GPHN, TMEM259, ELMOD3, TM2D3, ARHGEF9, SNRNP40, RRP9, PNO1, ATRIP, LIMS1, DISC1, RPS14, PYCARD, SMC6, SEMA4F, ROBO4, SCRN1, POMGNT1, CDK5RAP2, CT45A10, EOLA2, FLYWCH1, MTFR1L, OAZ1, PLD3, LEPR, RPL36A, VPS9D1, CYBC1, SPSB2, TMEM140, MISO1, NUDT18, IQSEC2, PBK, ACAA2, RRAS2, NMT2, ZNF28, EIF3K, ZNF410, RPS15A, NNT, CTAGE6, SAC3D1, G0S2, HCLS1, TMEM45A, ERRFI1, ARHGAP10, RNF121, HIBADH, CFLAR, FABP6, ADAR, SMS, ZGPAT, CCDC71L, CLIP2, ITGA1, EOLA1, OSGIN2, RIMS1, NLRX1, GALNT12, ACAP2, SIGLEC15, ADARB1, P2RX5, THSD4, PCDHGC3, CUL2, GALNT18, SLMAP, ATXN3, PBRM1, MAPK13, STMN1, IFT22, SMARCC2, CLEC4A, HMGA2, NFE2L2, PEX2, VEZF1, GEM, KANSL1, TATDN1, S1PR2, MTURN, ZNF202, PGF, LRRC69, FBLN7, FAM131A, RPL14, ECE1, UBN1, KRABD2, ZNF655, BRF1, TFCP2, DDX3X, IRAK2, LRRN4, TNFSF12, STC1, ARMCX2, CCDC51, NAPRT, ZCCHC17, PRKD2, SLC22A4, CHURC1, ATRNL1, DDX39B, ANGPTL4, LRRC70, PINX1, ZNF484, BRD8, NES, VGLL3, COPS4, HTRA1, RAB3B, ACTBL2, DUSP4, IL17RC, PLEC, CCN2, NRIP1, SNCA, RAMP1, PTCD2, CYS1, PCDHB11, C8orf58, EIF5, PDK4, OPN3, MTERF1, PXYLP1, SUMF2, MORF4L2, KAT6B, DAB2, PXDC1, GDPD5, TRIM34, ZIK1, DDHD1, IL1RAP, MND1, PLD1, EIF4G1, ZNF235, COL6A2, C11orf52, ZNF568, ARMCX5, MYCBP2, DTX3, WNT5B, ARSI, UBA3, CROCC, SETD7, ENOX1, RCN3, PHF10, PGGHG, DHX36, TMEM33, CHKB, CATSPER1, TMEM92, PCDHB8, SPAG4, UAP1, KLHDC4, TRMT1, INTS14, BTN2A1, CELF1, CCNG1, ARFGAP1, PIK3IP1, ROBO1, COL16A1, CHD7, ST3GAL3, LETMD1, TAPBP, CD99L2, TIPARP, SIGIRR, PRDM8, CCT2, ITGA3, CPSF1, PDHX, GCNT2, TNFAIP3, ILK, NLRP3, GRWD1, ATM, PTGS2, CENPE, MAP3K4, STON2, XRCC3, FZD6, CCNC, BAG6, HLA-C, ADAMTS9, PCDHB6, PSME3, OSR2, KLF2, GNAS, RNF213, GDF15, MTNAP1, LLGL1, USP33, CHD9, WDR90, CLP1, VPS26A, METTL26, CNIH3, KIF1B, PBXIP1

Column: 12943_2021_1369_MOESM3_ESM.xlsx-Sheet1-gene_name
Caption: in BCa, we performed RNA-seq to assay the transcriptomes of overexpressed KDM6A and KDM6A-knockdown T**2**  Additional file 3
Genes (1735): CSAD, VPS9D1, DZIP1, STOML1, EIF3H, PARD6G, KCNK1, IRAK3, DAP3, PIDD1, ITGAV, CDC42SE1, ODC1, RIMS1, RAB30, NDRG3, ARHGEF9, BRCA1, CYB561D2, RANBP3, SYNM, MAP7D3, HINFP, ARHGAP11A, CCN1, PLS1, SH3PXD2B, ADSL, ANTKMT, PRKD2, RPL36A, KAT6B, MAP3K6, DMRTA1, SH3RF3, GTF2IRD1, PI4KB, CYP2U1, PCDHB10, EGFR, MTRF1L, GSTK1, CEP85L, OSR2, CRIM1, IGFBP6, EPS8, LIMK1, GRPR, RHOQ, CTAGE6, DAW1, S1PR5, ZNF185, MORF4L2, RTN3, USP3, TYW1B, GPI, NFAT5, MTMR9, QPRT, ZNF461, ANKRD12, RORB, NFATC4, ZNF365, GPRC5A, PDLIM1, RTN2, SGCE, YPEL3, FER, VMP1, GALNT14, CTSO, H4C11, MRAS, CIB2, KCND2, FURIN, MAPK8IP2, ANXA11, ANKRD50, ARL4C, POGLUT3, TMEM120A, TMEM33, FLRT2, PLCB4, SMC6, CLDN11, MESD, WNT5B, SMARCE1, RASSF10, SCRIB, GIGYF2, E2F8, ABCB8, TCP11L2, APOL6, MOCOS, COPS4, STX1B, CBS, HMGCL, MRPS12, GDPD5, MT2A, AKR1B1, C1QTNF1, GCNT2, GLIPR1, CHRDL1, CPS1, CD59, POMGNT1, PTGER2, CCDC106, ADGRG1, PBK, LYSMD3, HNRNPUL1, TPCN1, PCDHGA1, PKM, HNRNPL, TNC, EVA1A, CUL2, INTS8, ARID4B, RPS15A, BMPER, HCLS1, ATP2B4, CEP63, SLC1A1, PIP5KL1, ARRB2, RAB15, LAMA4, OSBPL1A, SYTL2, GRAMD2B, SMUG1, DTNA, RUSC1, MGLL, TMEM92, NLRP1, TNFSF10, COA4, FLT3LG, GBP2, FAM131A, NOL10, AKIP1, SNRPD2, HERC4, TUBGCP5, RAD23B, FAAP100, HBS1L, TFPI, NOSIP, PDHX, RNF144B, SLC39A1, APOO, ASRGL1, IGFN1, ECI1, GSN, MTA3, LARP7, GPRASP3, KBTBD8, TYSND1, THOC7, S100A2, EPS8L2, WDR90, ZNF613, CD99L2, OTUD5, TMEM139, MCC, UCHL3, METTL26, TNFAIP3, PLEC, SECTM1, SRRM2, PTGES, MRPS27, HYI, SNX14, H2AB3, ANAPC15, OSGEPL1, HIPK2, PARK7, CCDC24, OR51B4, ARPC1B, MEGF6, MAP3K3, RCAN3, BKGD, TNFRSF6B, TNFAIP2, SMARCA2, FMNL1, GIMAP2, ZNF28, ECE1, SLC35D4, CT45A10, TM2D3, DYNC2H1, CNOT3, RHOF, SDR42E1, PCDHGB6, NYAP1, NDUFAF2, WWC3, FAIM, PTCD2, EIF3CL, USP25, CATSPER1, SH2B2, ZNF544, FGF1, CCDC82, IL1B, MAEA, SPG7, TRAPPC6A, DDX3X, TRIM6, ARMC10, BTN3A3, KRABD2, UBA3, ALDOA, SLC71A2, PLD3, LMNA, CASTOR2, EFTUD2, ZNF197, EFNA1, FAM167A, PHEX, CDKL5, METTL27, TMEM44, IRF7, FAM3A, ZMYM1, TNS3, NHSL3, SCAF4, AMZ2, ELMOD3, PCOLCE2, BCL7B, GALNT7, SCRN1, SERPINE2, ARHGEF28, MCU, TFG, ANXA3, SNX8, HBE1, SNAPC3, HSD17B4, IFI27, IGFBP7, MYO1C, SERPINB5, PXDC1, SMC4, STARD3, METTL15, BSDC1, GPANK1, QKI, EIF3C, CD46, GINS4, TDP1, EFEMP2, CLN8, BIRC2, FAM3C, SRPX, POF1B, BAMBI, BTRC, NFE2L1, TMEM35B, ZNF821, PYGO1, ITGA3, SH3YL1, UBL7, CHURC1, SELENOF, SNX2, SLFN5, PSMD1, PRSS3, TMEM25, PGD, SIRPB1, PLA2R1, RALGPS2, SNCA, VAT1, STON2, BAG6, MXRA7, POU2F2, BCAS3, NTNG1, FSCN1, MAVS, CTDNEP1, DZANK1, GLB1, TNFSF12, GNG4, TMEM40, HDLBP, ARHGAP45, LEPR, GATAD2A, TNRC6C, GNAS, PSG4, ZNF384, PNPLA6, DCAF13, PSMC3, PYCARD, REST, APCDD1L, P3H2, ARID5B, STARD10, EXTL3, DENND6B, TRMT1, MYO1B, PARD3, SNCG, DLK2, ZFAND6, CDIP1, FGFBP1, AIRIM, OXLD1, EVPL, ANAPC11, SIGIRR, XPO7, PDIA6, PEX7, R3HDM2, SEC23B, ARMCX5, PRMT1, RPL14, ENOX1, MOCS1, SEPHS1, RCC1, ZNF200, ZBED6, MRPS16, TOR1AIP1, FNIP1, SNX25, APBB2, NAV1, SLC9A6, CTSS, KPNA2, DENND3, TRIM33, TSPAN13, CFB, POLR1C, DCTN1, EXOSC2, CBX6, VCAN, RELL2, SCPEP1, AKT2, STIM2, GALK1, SPSB3, TRNP1, LZTR1, ACBD5, SERF1A, ZNF585B, RAPGEF2, DSG2, HMGA2, CPSF1, AQP11, FXR1, UBAP2, KAT5, NEO1, PFDN5, TYK2, NAV2, DHX58, PEPD, ZC3HC1, NLRP3, POLR2B, AKR1C3, PIK3CD, AHNAK, DRAM2, C1R, RPL3, TRAPPC2L, CHD7, PSMB9, MIF4GD, GAB1, KANSL1L, PIR, RIF1, REPIN1, ZSCAN31, GRB10, SLC41A3, TRAF3IP2, METTL13, CDC42SE2, CCDC71L, UTP15, MPND, OVGP1, ANXA2, EIF4G2, ZFTRAF1, FLYWCH1, BAIAP2, EP400, VMAC, AGPAT1, CCDC80, NAGS, MYCBP2, G0S2, MTERF1, PCMTD2, TMEM164, ATXN3, DNM1, MRC2, EHBP1, ABLIM3, ARMC6, ACTB, CCN2, ABCC3, NNT, RPL26, KRCC1, ELL3, AFG2B, LIN7C, AHNAK2, SCMH1, ACIN1, TJP2, SQOR, TRAPPC14, URI1, IFT80, RAB13, SEMA4F, WDR25, IL13RA2, RAB42, CENPP, DNAJC22, UBA5, PTPA, TXNDC5, PFKFB3, HAGHL, CAV2, CAPG, TLCD1, GNAL, ZNF586, GNG2, MTF2, CTTN, FKBP9, ACOT4, RBP4, RNF167, ASPHD1, PTPN6, MAP3K8, DENND5A, MAPK8IP3, SMIM14, HMGB3, KLF8, PIGO, TC2N, NIPSNAP3B, KHDRBS3, C1GALT1, LRRC75B, WASHC2C, MBNL1, RP1, AK4, MTFR1L, KCTD11, RPS3A, POR, WDSUB1, CDK16, TEX30, CCT8, ZNF484, IRAK1, TBC1D15, SUMO1, MIEF2, FAM156A, NCBP2, TMEM178B, IFT56, ZNF346, PPOX, PDCD10, C1RL, TNIP3, ZGPAT, C1S, CEP15, KDM4C, ERBB3, MLF2, ZNF691, TINAGL1, STK26, ELF3, THBS3, MTHFD2L, IFIT3, CLDN1, AKT3, S1PR2, KAT14, PPIP5K2, SHISA2, ZNF202, SEMA6C, WRNIP1, H4C9, PSAP, DDX21, USP19, C18orf32, SAC3D1, IFT22, LARS2, BIN1, PAFAH1B3, SLC35E2B, EPHA4, DIAPH2, STAG1, SPG21, OXNAD1, GDF15, SEC16A, FKBP11, MACF1, PGGHG, MFF, BLTP1, RNF207, TRADD, TBL1X, VPS72, VBP1, SDC2, PTPN2, TRIM26, DST, MDK, CCNB1IP1, IL1RAP, TRIM2, TEX10, RAB29, COX17, PGF, PHYH, ARHGDIB, PLCD1, GIGYF1, FKRP, IL33, RBM42, PGM2, XDH, PLEKHF1, CDKN1C, ZMYM5, SLCO4A1, LYPLA1, SYVN1, CEP19, CLOCK, MCFD2, TLE4, WDR77, DDX39A, USP33, MYC, TMEM259, FAR2, BZW2, SUSD5, PCDHB8, HARS2, PHF20L1, IMPDH2, TNFRSF14, TMOD1, HSPA1L, SLC10A5, FOCAD, MARVELD1, RPS6KA2, RIC1, ITGB8, ABCB4, COCH, C2CD2, DKK3, EVC, STX18, REPS2, RAI14, AKT1, ELP3, MOB3B, SLC20A2, MOXD1, C11orf52, LSM7, TM9SF4, CTNNA1, HPS4, CHD9, EREG, PTK6, EIF3D, UCN2, ZNF746, MCAM, ACTG1, PBRM1, DISC1, DDX5, TNIP1, JDP2, RUFY2, SYBU, ORAI2, CDK11A, ERRFI1, GALNT12, RNF220, P2RX5, ETNK1, NUDT1, ATP13A2, SH3BP2, JAZF1, BTC, HNRNPC, AREL1, EHBP1L1, ZEB1, TARBP2, ANKS1B, RPL37A, SESN3, FHOD3, TPX2, DDX60, WDR6, ZNF138, MAX, RBP7, HCAR1, RORA, LTBP3, ADARB1, TLE3, VEZF1, SLC16A9, ZSCAN30, RAI1, PRKAR2A, OMA1, MCCC2, FADS1, ST3GAL3, EDN1, BCAR3, ZCCHC17, ZNF410, PCBP2, AP1S1, MANBA, CNIH3, CAMK2G, EXOC4, BICC1, SNX29, ZDHHC23, NRIP3, NPR1, PPM1M, CLIP2, CPED1, SPAG4, ROBO1, NME6, CCDC85B, CXCL1, KANSL1, BMP2, NFE2L2, ZNF778, ASB9, SEC22C, TIMP2, NECTIN1, ATRIP, IL1RAPL1, SS18L1, THRB, CLSTN3, ZNF148, THOC5, SUCLA2, AGAP2, ARNT, EXOSC5, SNX24, WNK1, SYNPO, SATB1, CDK2AP1, ARSD, FKBP2, PLOD2, ACAA2, PMPCA, NRG1, NRM, ANKS3, SNRNP40, PLEKHG5, MGST1, CAP1, ATP2A2, SEMA7A, ARHGAP22, PTBP1, PIP4P2, SETD7, TIPARP, SLK, OCIAD1, TMTC1, PLEKHG2, IL15, RMND1, TINF2, FABP6, IARS1, HOXA13, SEMA3E, FDPS, ANKRD1, CD302, CD164, CPEB2, EPHX1, MLLT11, ZIK1, SCD, METRN, ANKS6, PLK2, ASAH1, XBP1, DIAPH1, GOLGA6L10, NAGA, PLEKHA6, RGPD8, DSC3, SPHK2, PIK3IP1, MAP4K4, S100A10, ADRM1, KLF7, CYREN, ELP5, TRIM56, LOXL4, USP32, UPRT, SUMF2, VAMP5, MRPL52, ASAP3, LITAF, WDR54, LAMB1, ERMARD, VPS37D, GIPC1, ZFYVE1, METRNL, ACTA2, KLHDC4, SLTM, PALM3, OLFML2A, TJP1, MPDZ, USP53, SCARA3, CLDND1, ZNF638, KIF1B, MTSS1, TRIM16, DOK4, SLC25A32, NSF, SPNS2, CAV1, GSKIP, CYBC1, SLC4A1AP, AGPAT5, FGD6, CARHSP1, REEP2, SPAG16, ARHGEF37, PRKCSH, ARFRP1, CTNNB1, TANC2, DTX3, COMMD6, H6PD, CTHRC1, ABCD1, HACD3, RBL2, FECH, FBXO36, CYBA, TSFM, PSPC1, ORAI3, AMIGO2, ZC3H12A, ZNF846, DDX39B, XIAP, BABAM2, SGK1, YY1AP1, ADAMTS12, KDM2A, ZNF711, AFTPH, SNX10, OPN3, SMS, MDH2, ERI3, FAM110A, CENPK, PITPNB, SLC9B2, ST6GALNAC6, PRAG1, PLCE1, RNF213, COL6A1, DIXDC1, ZNF45, EOLA2, CPSF2, ENOPH1, S100A4, NR2C2, ZNF35, PLAC1, CNTRL, EOLA1, ROBO4, TSPAN4, TMEM9, FADS2, GNG11, UBA7, THSD1, RNF121, ZNRF3, SLC39A14, CERS5, PRDM8, GSAP, MYO1D, CPNE2, OSBPL7, GPC1, FAM53B, LETMD1, CTSH, BZW1, ZDHHC24, ETNK2, GTPBP3, CHN1, DTNB, DGLUCY, RHOT2, AP1G2, ZFP90, CRELD1, PAOX, PTER, ZNF181, GEM, NEURL2, HBG2, PELI3, PLD1, RACGAP1, FOSL1, CFL1, ACYP2, SOD2, ADAMTS9, STAT6, FABP5, METTL8, FBLN7, MELTF, SLC35H1, BRD8, EEF2KMT, ATP7A, RAP1B, PTGS2, NIPAL3, ZNF660, STARD3NL, DEPDC1B, LAMC2, SLC15A3, ASAP2, DDX19B, CT45A5, SSR2, PTPRM, BAZ1A, CD58, RRAS2, RPS16, HNRNPM, F11R, GNB1, PTDSS1, DYRK3, ZNF772, NME3, CMTM3, ALDH3B1, SERPINB7, CYS1, CD320, CELF1, SALL4, PRPSAP2, B3GNT9, FBXO2, HDAC9, SRP9, ARHGAP21, LIMD2, VAC14, ABCC9, MAP3K4, CFLAR, ELOB, SORBS1, ZNF107, ZNG1A, ZNF211, HLA-C, GPRASP1, UBXN8, SF3B1, SIPA1, CIRBP, TTC7A, DDX60L, RABGAP1L, KCND1, RAMP1, NIPSNAP1, CYP26B1, CCL20, C6orf136, PCGF2, PTPN13, NMT2, XPNPEP1, SLC5A6, TATDN3, MMP11, AK5, VOPP1, ZNF385B, DIAPH3, XRCC3, COL6A2, EIF4G1, CLDN23, LAYN, TMA16, ZNF195, COPS7B, DEF8, COPZ1, PLEKHG3, CTDSP2, MBP, CENPE, F2R, RTN1, PEX11B, ST20-MTHFS, CCT2, CROCC, CAPN15, TLCD5, RNF170, DAB2, PPP1R35, BAIAP2L1, ETV4, GALNT18, PVR, AMDHD2, PLEKHA1, CXCL8, THSD4, AP4M1, HTRA1, TRABD, RAB3B, NAAA, BCAP31, SOCS2, MSMO1, FEZ2, CLCN3, TSPAN14, C6orf132, COL16A1, MAGEA2, CNTNAP1, LOX, LRRC20, CEBPA, RNF6, SQSTM1, MRPL4, BRF1, SUMO3, TXNRD1, CNPPD1, EIF4E, HTATSF1, TRIM22, LLGL1, ZNF836, ZC3H6, SFT2D3, F8A2, PDGFD, STOML2, ITGB1, PXYLP1, GADD45B, TRA2A, SLC11A2, UBN1, HNRNPDL, PPL, ABCE1, LAMB3, APBB1, PINX1, DRAP1, TOP6BL, NES, SH3TC1, RAD51C, SUB1, TRMU, SIRPD, PHLDB1, MCRS1, GRWD1, NAPRT, S100A16, NEDD1, ABCB9, UAP1, DDR1, CNPY4, ARFGAP1, CCNC, GTF2IRD2B, RUFY3, SEL1L3, DAG1, XRCC5, TMEM45A, SAMD9, PAN2, PIK3AP1, GRAMD1C, ITGB1BP1, TCF4, SLC8B1, APOL1, ANGPTL4, TANGO2, KIF3C, SPIN2B, KRTAP2-3, PTTG1IP, BTN2A1, NBPF26, JPT2, NUB1, CEP128, CD274, RAB27A, UBE2H, NT5C3A, ERC1, POLR1G, ELAC2, TRIM34, NUP50, CLMP, FOXM1, HAUS4, ASCC1, MIER3, GCLC, KYAT3, ATP11C, HACL1, BCL2L13, LIN54, STYXL1, PRXL2C, COL12A1, PDK4, POLDIP3, POU6F1, P4HA2, VGLL3, AP1AR, PCDHB16, CFAP20DC, MAPK11, TBC1D9B, TAF6, STMN1, RRP9, POMK, H1-1, CCNG1, NRIP1, PARP3, NLRX1, SHANK2, TRIML2, ZNF235, AHCYL1, RPS6KA3, ASTN2, PFKM, KLHL5, GPR153, COL7A1, KCNMB4, SLC25A1, RHEX, PPIP5K1, USP39, TDRKH, TRMT2A, ZNF676, KCTD15, LRP11, IL7, ATAD2B, PMS1, ANKRD29, HMOX2, SLCO3A1, ENSA, PEX2, TNIK, PJA1, OR51I1, HYOU1, SUGP2, ADORA1, ARHGAP29, HBP1, EYA2, LRP1, MME, SLC25A3, SLC24A1, TPRA1, MYO9B, SSBP1, LRP3, ACAP2, POP1, C8orf58, MUTYH, TMEM201, KDM2B, SIGLEC15, ZNF189, C3, TSC22D1, PRKD1, MAPKAP1, SLC38A2, HGD, ZNF121, MAK16, IL17RC, TLCD2, LRPPRC, MYADM, DCAF4L1, DGKA, ATRNL1, PTBP3, DIABLO, IL31RA, DPP3, RAB26, LDAF1, TMEM237, DNAJC21, FARSA, COQ10A, GPRC5B, CCDC7, DDAH1, VPS33A, KLHL24, DENND2A, CLEC4A, MAD1L1, KLHL13, MAPK13, ZNF716, PC, XRCC6, JPH1, MTURN, DNAJC14, TRIQK, ZNF550, CALHM5, GOLGA3, DTX2, OS9, SLC35A3, PABPC4, CAPN1, ATP9A, SMAP1, UROS, PIGV, RPP30, IFITM2, ANXA7, OAZ1, GSDME, SEMA4B, ZNF433, PRPF40B, HNF1B, EML3, GNPDA2, TBC1D31, TMBIM6, TBC1D7, HCFC1R1, FAM222B, CYBRD1, RCCD1, MVP, RMI2, EEF1A1, ZNF568, EIF5, CLCN7, FZD6, INTS14, IRAK2, NKAPD1, TMEM64, SMIM1, PNPLA3, SLC25A17, TAPBPL, IPO11, ILK, LRRN4, RHBDD2, CTNND1, LRMDA, FILIP1L, PLAU, TYW3, SERPINH1, CDK5RAP3, AEN, RCN3, MMP1, TRAPPC5, FTH1, BTBD3, SMAD3, CHEK1, CDH2, LIG4, PSME3, ATP8B1, RBM4, DDB2, PIK3R1, SH3GLB1, APOBEC3D, CCDC51, TWF1, PCDHB6, MATCAP1, ARSI, FAM234A, PAX8, DUSP10, LTBR, MAGEA1, TMF1, CLIP4, CNOT12, HIP1, ZNF618, MSLN, KREMEN2, DDHD1, TATDN1, MBD4, LRRC70, KCNK3, DOCK2, SH3RF2, NIT1, PTN, ZNF627, KLF2, DUSP4, POLL, PTK2, MAML3, ATM, LAMA3, CLSTN1, LMLN, CDK5RAP2, HIBADH, HSP90AA1, BTG2, C11orf68, CUX1, PDE2A, C14orf93, MYO9A, DHRS3, ATN1, SERGEF, ZBED1, RAB34, SNN, PPP3CC, IFIT2, BROX, CTCF, RDX, HP1BP3, HSD3B7, HNRNPH1, IFI35, MICALL1, TMC6, CASP8, GPS2, SBF2, MACROH2A2, PTPRH, NMRK1, PNO1, SLC8A1, ARFGAP2, SF1, PRKAG1, MBD2, PUDP, EEF1A2, PBXIP1, SAPCD1, CYRIB, RPGRIP1L, SACK1B, TCEA3, GCDH, CYP2J2, RCC1L, ALCAM, FGGY, EHMT2, FBH1, RPL17, MATR3, SMN1, H4C12, ABCG2, TGIF1, ITM2C, TMEM177, RPL23A, ZNF100, VPS26A, OPTN, UBA52, CDC42EP5, LENG9, IFT140, NTAN1, LYPD3, NEDD4L, PLCB3, SEMA3C, LLGL2, PCDHGC3, ZFYVE27, CAST, ACTBL2, CNN3, CTRL, ZNF32, CREBRF, LONRF3, BTN3A1, FCGRT, ARHGEF40, ENO2, EPM2A, COL8A1, PDLIM5, KCTD1, SPSB2, MTAP, MND1, CAVIN3, PDE5A, MXD3, TRAPPC11, MRPL55, SHC3, CDK14, SYNC, MAGED2, RUBCN, MLLT10, SSBP2, ARMCX2, TGM2, TOMM40, TNRC6B, OR51B5, RASL11A, DSN1, HRH1, RABL2B, ARHGAP12, RBMX, IQSEC2, MPRIP, HROB, LRRC69, PLEKHB2, BBS9, CCDC57, FNDC11, GTF2I, STK40, AGBL5, MISO1, SLC39A13, ITGA1, F8A3, PCDHB11, DDX50, ZNF480, NUDT18, EIF3K, NIF3L1, GOLIM4, HNRNPA1, SMARCC2, STK36, RPS6KA6, DHX36, GLIPR2, MPZL3, NOL6, BACE2, SAMD4B, GIT1, P2RY6, SDC3, CLP1, GHDC, ID3, MFGE8, NGF, NAP1L3, CNOT2, GLT8D2, FBF1, PRELID1, IFFO2, NAT9, OR51B2, CA2, REEP4, HTR7, KTN1, FAAP24, ADGRL2, PRXL2A, LIMS1, NME1-NME2, PLSCR3, AKR1C1, IST1, STC1, BIN3, SEMA5A, CAPN2, IRGQ, S1PR3, ANXA8, JUP, ASPNAT, SINHCAF, PTP4A2, NEURL1, MPI, PIGT, NXT2, SDC1, DDAH2, AP3S1, MDC1, TAF2, GLG1, HIVEP1, NRP2, APPL2, PAQR4, SPATA25, PICALM, C1orf21, ZNF655, TSPAN1, RPS14, RPLP0, PHF19, BANP, EMP2, ROM1, CD82, MLEC, ATP6V1A, ZNF559, RHBDL2, KIF27, TMEM140, PRNP, NT5E, SNRK, ZSCAN26, OSGIN2, UBIAD1, TFCP2, PPM1J, PPIE, PHF10, BORA, MED12, ZKSCAN3, TMUB2, CTBP2, NIBAN1, PLXNB2, CDC16, CD163L1, MIER1, ADAR, PSMA4, CCDC18, BOP1, RAB27B, ELOVL7, PCDHB12, CXCL5, ERGIC2, ZNF397, PAQR8, TAPBP, ICAM1, DHX30, GNL3, FOXN3, FANCG, MZT1, MMRN2, SLC10A7, SLC16A1, SLC22A4, BCL2L11, IDH3G, ITPKA, CSPG4, EIF3L, APEX1, ASIC1, BLZF1, ZNF23, MICAL2, LMO2, MTNAP1, FANCI, CD40, GPHN, MET, CHKB, ARHGAP10, HELQ, ABLIM1, ENDOV, KNSTRN, SLMAP, ROGDI, STAU1, UPF1, KRT81, PTPN1, RETREG1, MTHFSD, ZNF641, P2RY2, ZBTB18, SLC2A8, NMRAL1, AKAP19, TMEM265
